Paper: PMC6736756
Source: Rummagene, which extracts columns of genes from supplementary tables. Genes are given as human symbols even where the study used another organism, and not in the table's order.

Column: v1.xml-Table_5-Gene
Genes (8): ADRB2, COMT, GRK3, HTR2A, HTR3A, SLC6A2, TH, TPH2
